Paper: PMC11452178
Source: Rummagene, which extracts columns of genes from supplementary tables. Genes are given as human symbols even where the study used another organism, and not in the table's order.

Column: elife-86827-supp2.docx-2-Genes
Genes (23): ACVR1, ACVR2A, ACVR2B, BCL2, CDK1, CDK2, CDK4, CDK6, DMD, FGF5, FOSL1, GAA, GAPDH, IGF1, MKI67, MSTN, MTM1, MYMK, MYMX, PCNA, RYR1, RYR3, SMN1
